Source: Rummagene, which extracts columns of genes from supplementary tables. Genes are given as human symbols even where the study used another organism, and not in the table's order.

Genes (21): CD14, CD19, CD3D, CD3E, CD3G, CD79A, COL1A1, COL1A2, CPA3, DCN, FCGR3B, MKI67, MS4A1, RGS5, S100A8, S100A9, STMN1, TAGLN, TOP2A, TPSAB1, TPSB2
Column: 13062_2024_583_MOESM1_ESM.pdf-1-CDH5

Genes (13): DIO2, ESR1, ESR2, IGF1, ITGA1, ITGAV, ITGB1, LIF, LIFR, MMP11, MMP9, PGR, SFRP1
Column: 13062_2024_583_MOESM1_ESM.pdf-2-Gene

Paper: PMC11670502
